Paper: PMC6789007
Gene lists read by software from the paper's tables and supplementary files (Rummagene). Names were converted to human gene symbols, whatever the organism studied; row order is not kept.

Column: 41467_2019_12520_MOESM5_ESM.xlsx-Primers-Gene; 41467_2019_12520_MOESM5_ESM.xlsx-Phasing-Gene
Caption: We identified 11**2**  Supplementary Data 2
Genes (7): AFM CEP57 CRTC3 FCGBP KIF14 RAB3IP ZBTB11

Column: 41467_2019_Article_12520.nxml--ENSEMBL_gene_ID
Caption: outlined above, we identified a total of 11 germ-line de novo RT variants (Table **2**)  Confirmed germ-line de novo variants in the DDD studySETD5NSD1EZRPHTF2MSL2CPA3ECT2ARID2MEF2CCLIC4
Genes (10): ARID2 CLIC4 CPA3 ECT2 EZR MEF2C MSL2 NSD1 PHTF2 SETD5

Column: 41467_2019_12520_MOESM4_ESM.xlsx-Primers-Gene
Caption: homozygous insertion in PAN2, we used the following PCR protocol: primers were designed using Primer35**1**  Supplementary Data 1
Genes (12): ARID2 CPA3 ECT2 EZR MEF2C MSL2 NSD1 PAN2 PHTF2 SERINC5 SETD5 SLC35F2
